Source: Rummagene, which extracts columns of genes from supplementary tables. Genes are given as human symbols even where the study used another organism, and not in the table's order.

Genes (9): PAX8, MME, GATA3, CA9, SDHB, TFE3, KRT7, FH, AMACR
Column: biomedicines-09-01418.nxml--Antibody
Caption: diagnostic practice. All details about antibodies, vendors, clones, dilutions and platforms are displayed in **Table 1**  Details about immunohistochemistry studiesAMACRCAIXCD10CK20CK7CyclinD1FHGATA3Melan-APAX8SDHBTFE3

Paper: PMC8533532
